Paper: PMC3199232
Gene lists read by software from the paper's tables and supplementary files (Rummagene). Names were converted to human gene symbols, whatever the organism studied; row order is not kept.

Column: 1750-1172-6-63.nxml--Gene
Caption: Diffuse hyperinsulinism is heterogeneous in the involved gene and the mechanism of inheritance. Table **2**  Summary of genetic causes of isolated HIABCC8KCNJ11GLUD1GCKHADHSLC16A1UCP2HNF4A
Genes (8): ABCC8, GCK, KCNJ11, SLC16A1, HADH, UCP2, HNF4A, GLUD1
